Paper: PMC6329200
Gene lists read by software from the paper's tables and supplementary files (Rummagene). Names were converted to human gene symbols, whatever the organism studied; row order is not kept.

Column: main.nxml--Target
Caption: in both groups. Table 2 shows the primer sequences of the studied genes while **Table 3**  mRNA expression of antimicrobial pathway markers are similarly enhanced in both group with infection except for B-defensins that could not be detected. Mucin glycoproteins (MUC5AC, MUC5B), a pathogen recognition receptor (TLR2, TLR4), the antimicrobial peptides (SLPI, Lysozyme, REG3γ, CRAMP, BD 1–3), surfactant proteins (SP-A, SP-D) were determined in lung homogenate (n = 6 mice/group/time point). Data are expressed as fold change relative to RPL27 as mean ± SDMUC5ACDeficientMUC5BTLR2TLR4BD-1BD-2BD-3REG3gSLPILysozymeSP-DSP-A
Genes (8): MUC5B, SLPI, MUC5AC, DEFB4A, SFTPD, DEFB1, TLR2, TLR4
